Gene lists read by software from the paper's tables and supplementary files (Rummagene). Names were converted to human gene symbols, whatever the organism studied; row order is not kept.

Genes (10): ZNF707, YY1, ZSCAN4, JUN, ZNF530, HNF1B, HBP1, SPI1, HMGA1, SP3
Column: ADVS-12-e14600-s005.pdf-12-TF

Genes (9): BATF, BRD3, BHLHE40, BCL6, MYC, BCL3, SPI1, IRF2, CTCF
Column: ADVS-12-e14600-s005.pdf-13-TF

Genes (1002): SIRPG, OLFML3, HEYL, PDZK1IP1, KCNJ16, ACTN2, TLL1, PI16, CALB2, NCF2, PPP1R14A, PVALB, GJC1, SMOC2, SLAMF8, GZMB, ANKRD22, CLNK, OSCAR, GTSE1, CSPG4, CLDN5, HCAR3, FCMR, LAD1, HDC, KCNAB1, KCNE3, OASL, COL13A1, COL14A1, SLAMF9, FAAH2, LILRB3, KIFC1, PIM1, IL32, APOE, COL5A2, SLCO5A1, UBE2C, MYOCOS, MYOM2, TPSD1, GPNMB, MAOB, CASKIN2, C1QTNF1, CD80, MMRN2, CTLA4, SH2D1B, CD177, SLC28A1, SELENOP, IL1R2, CDCA3, CENPA, AGRP, NT5E, C5AR2, CXCL10, CHIT1, SPINK2, CXCL6, LAG3, NTRK2, HLA-DQA1, NOPCHAP1, FCGR2B, COL1A1, PTCRA, WFDC1, MZB1, CLEC10A, AK5, CLEC18B, TMEM92, LHFPL6, PLEK, TNFRSF4, STXBP6, TSPAN13, FAM167B, CENPE, TBX2, PCLAF, CX3CR1, PIM2, EOMES, DTL, H2AC13, COL6A1, SSR4, KIF15, LAMB3, PDE1A, C1QB, S1PR3, ICAM4, HVCN1, KLRC2, PCDH17, NHERF1, CLEC3B, MUSTN1, TXNDC5, CEBPA, FPR1, CD163L1, S100A9, LILRA1, HLA-DPB1, CCL22, LTBP1, MXRA8, MS4A1, IP6K3, NOTCH3, VEPH1, RNF128, FBN1, CD40LG, ADAM12, CD209, TNFRSF9, FCGR3B, MPEG1, FAM177B, PTGS1, GPAT3, EGFL6, TLR10, THSD7A, HAMP, BATF3, KCNK17, CD300E, KIR2DL4, MS4A2, LMOD1, CPXM2, BLNK, EHF, MS4A7, CALCRL, RNASE1, CDC6, SLC11A1, L1CAM, KIF4A, RRM2, RBP4, MS4A4E, ADORA3, SCT, COXFA4L3, CD34, SEMA5A, MFAP4, RASSF6, ECSCR, POU2AF1, HIGD1B, LHFPL2, CACNA2D3, HBA2, CSF2RA, PTGS2, KLRC4, HAL, FMO3, ACTG2, GOLT1A, MERTK, PRF1, TNXB, FCN1, NGF, SOX17, RNASE6, HLA-DQB1, MNDA, H2AC4, PODN, EBF1, FCRL1, WDFY4, SLCO2B1, ICAM2, CD1B, TSHZ2, AOC1, CD3D, F2RL3, PKIG, SFRP4, ALDH1A3, PROK2, CRTAM, CD200, ACTA2, IFITM1, OTOA, XCR1, H3C7, HSPB6, HRH2, HK3, MYH11, MS4A4A, F10, S100A14, ACKR1, HAS1, CD1A, GPBAR1, SRPX, PCOLCE, PLA2G7, AZGP1, FILIP1, CCL19, MAP1A, DDC, COL8A1, REG1A, AFF3, ARHGAP24, CCL4, GSTA2, ABCC9, ESCO2, P2RX1, VEGFC, MCEMP1, DPP4, TFF3, NTM, CPXM1, HPGD, FLT4, PTGER3, NELL2, LEF1, IGF1, CLEC4C, SLCO2A1, ADGRG1, CDHR5, PTX3, ARHGAP11A, TKTL1, CD1E, CNN1, FCRLA, ACAN, APOC2, CCL21, GFPT2, CIBAR2, CXCR6, SERPINF1, IRAK3, CD160, LRRN3, SELL, CASQ2, ECM2, VWF, SEMA3F, S100B, THBS2, KLRD1, GPIHBP1, FMOD, TMIGD2, TAGLN, MFAP5, IL13RA2, PRKG1, LDB2, KIR3DL2, EFNB2, ENHO, ESAM, CDC25C, SLAMF1, PMAIP1, FCRL5, FBLN1, CTSK, CA12, ACMSD, PDLIM3, MCTP1, RASL12, CRABP2, ELF3, GPR171, PTGDR, SDS, LILRA5, SHD, TPSAB1, CPVL, SPC25, GZMH, SIGLEC8, HLA-DRA, RAB32, ASGR1, CEACAM4, MATK, TMEM150C, SPAG4, TNFSF18, ADAMDEC1, PADI4, PIF1, XCL1, CD8A, PDZK1, AQP3, COL1A2, SLC37A2, ACVRL1, KLRC3, TRH, OLR1, TM4SF19, POU3F3, TIE1, BGN, RALGPS2, LAMP3, THY1, ADGRL4, RAD51, COL12A1, PLA2G2D, PAX2, F13A1, FFAR4, CCL5, ERBB3, CCN4, ENPP3, CXCR3, HNF4A, PRSS8, CSTA, NUF2, H3C8, CD79A, P2RY6, EDN2, ASPM, ANGPT1, FGFBP2, NPW, HACD1, GJA4, ADAMTS6, DGKI, KCNN3, FMO1, CCNB2, HHLA2, PDE5A, FLT1, CHRNA6, ZBED2, LYPD1, LAIR2, C2, SYTL2, SGK1, CCR6, CDH23, MEDAG, SIGLEC1, CLEC4E, SPC24, ZNF683, ASGR2, EREG, PRSS57, CD79B, SLC38A11, CDCA8, SPOCK2, DUSP2, ITLN1, ITGA11, BTK, PKMYT1, HBB, FCAR, FCER2, TNFRSF18, NEIL3, CLDN10, CDH5, FCN2, KRT86, FPR3, DAAM2, CD8B, PLD4, CDCA5, WWC1, SCNN1B, FUT7, DNAH17, PDGFRB, TXK, HLA-DOA, DLGAP5, KIR3DL1, IL2RA, PTGDR2, ANXA13, XCL2, ZNF80, MARCKS, RAMP1, BCL6B, LAYN, VPREB3, VAT1, KIF2C, LDB3, PAMR1, ISLR, TROAP, SSTR2, SSPN, CDH11, CCR7, FST, PMCH, NAPSA, MSR1, APOL4, CD207, GLDN, PTGDS, MAGI1, CLRN3, GPR15, GLYAT, P2RY14, GALNT15, TIFAB, FOXS1, TVP23A, ALOX15B, VNN1, SIGLEC6, HLA-DQB2, TLE1, SKA3, KYNU, SELP, DOCK6, LIME1, SEMA3B, BHMT, RNF186, CCR10, SECTM1, F2R, CTSG, CCL7, CDC20, DPEP1, GUCY1A2, S100A1, CENPF, KRT81, CXCL13, PLAU, ZCCHC12, LCN2, KDR, CYTL1, HSF4, INHBB, ADGRE2, CHRDL1, CCR4, LRRC17, LRRC26, SIGLEC7, CHI3L2, AXL, APOD, CLECL1, TREM1, PRAM1, CSF1R, ERLN, BANK1, CES1, HLA-DRB1, ITGBL1, IL1A, CCL3, AEBP1, S1PR5, FPR2, CD300LF, IL33, MYO10, LILRB4, TMIGD3, MKI67, COCH, BMX, FLNC, F5, DNAJC5B, IL18, CXCL14, TENT5C, NCR3, UGT2B7, CD180, RERGL, LILRB2, TMEM233, KIF12, AREG, RAB30, GNLY, SYNPO2, KCNMB1, LRRC25, MMP11, FXYD7, TRIM55, CXCL9, DDR2, MSC, LAMC3, HSPA12B, TGFBR3, LY6H, CCL8, KCNE4, EGR3, AOC3, CCDC80, LPL, IL34, SPTSSB, CXCL11, PRRX1, FHL5, SLC44A3, COLEC11, FCRL3, LUM, COL19A1, CREB3L1, INHBA, EPHX2, DCHS1, HSD11B1, TPM2, PLAC8, SGO1, SLC7A8, PARM1, AQP9, BIRC5, MXRA5, KRT18, PCDH18, LTB, APOBEC3A, NR4A3, PPP1R3C, CKAP2L, C1QC, ICOS, AGTR1, PTPRB, ATP1B2, MS4A6A, FAM162B, EGFL7, TNFRSF17, DMXL2, COBLL1, FCGR1A, TNFRSF13B, GATA3, DAB2, FAM13C, CD27, NFE2, HLA-DPA1, EGR4, PASK, COL5A3, ROBO4, INMT, MELK, LZTS1, PAK1, CTTNBP2, VSIG4, ESM1, BCL2A1, PPP1R1A, GDA, JCHAIN, C1orf21, CLEC4F, MRC1, TNFSF15, DTHD1, LRP2, PLVAP, CCDC102B, FOLR1, KCNA5, SLC1A3, KIF14, MRGPRF, CMKLR1, KIT, PERP, CXCR5, SVEP1, TNF, SFRP2, DPYS, GJA5, SCML4, PRAP1, C3, MILR1, TREM2, LILRA4, SLC7A11, RASIP1, FERMT2, PDGFRA, ERG, ARHGEF15, EPHB4, CHRM3, EDIL3, BASP1, CXXC5, KLRK1, BCL2L14, PKIB, FCER1A, GAL3ST4, NCAM1, TSPAN7, EBI3, LILRB1, TPSB2, CD5, TFEC, SIRPB1, BICC1, CISH, ENPP2, PNOC, PRELP, CLEC12A, APLNR, GAS1, RGS5, SHROOM4, FAM3B, MME, SYT1, TCF21, CD38, TTN, CD72, NRG1, SULF1, NRIP2, CD3G, SEMA3G, CA4, NRGN, CD68, ME1, IL7R, SERPINF2, KIF23, FOSB, KIF18B, CD276, CD247, TMEM98, KCNE1, NDRG2, GZMK, EMX2, GDF6, COL5A1, FLT3, GPR34, KLK1, SLC5A12, KNL1, MT1H, KLHL23, SLC18A2, KLRB1, ID4, NFASC, GPC6, CYYR1, FOLR2, PALMD, GNG7, LOC102723407, PODXL, BLK, CD52, RSPO3, ECM1, KCNJ8, LY9, CHN1, FCN3, PRKAA2, CLTRN, HRC, CSF3R, ASF1B, RGS13, TIGIT, BATF, EXOC3L2, FRZB, CD14, TEK, HP, FCRL6, CDC25B, ADGRE3, SULT1C2, LTA, CD1D, CENPM, CD7, LILRB5, PCDH12, DUSP4, TNIP3, UHRF1, PKD2L1, MEOX1, IL2, NKG7, SLC4A10, SPON2, KLRC1, STAB1, SH2D2A, TPX2, CLDN3, IFNG, NR1H4, S100A8, FKBP11, SDC1, RAMP2, CAVIN2, SCG2, IL20RB, SLC7A2, TUBB2B, IGSF21, KRT1, MCM10, CD69, CRYAB, CLDN4, HLA-DOB, PDE2A, PDCD1, CPA3, ST14, FXYD1, CPNE5, SLIT3, PTPN13, MLPH, CD22, IL2RB, BTNL9, LYPD2, CLEC14A, FOXP3, ASPN, COX4I2, PRR15L, SPIB, AOX1, CLIC3, RHEX, CDO1, SLC3A1, HPGDS, NUSAP1, CCR8, F3, CTSW, HECW2, HJURP, LTC4S, PPP1R17, PLTP, LST1, SIT1, MIOX, VCAN, CST7, SUGCT, TMEM88, CPM, IL33R, TACSTD2, CRLF2, PSTPIP2, JSRP1, ARHGAP6, CD1C, NGFR, CA9, H3C2, EMP1, PRR16, FCRL2, RORC, LOXL1, DHRS9, APOC1, TRAT1, ZBTB32, RETN, KLRF1, SERPINB2, GNG4, ANKRD55, SLC16A12, PALD1, CST3, FBLN7, HLA-DRB5, CERCAM, OR51E1, TOX, CIITA, TUBA4A, ANO1, POSTN, NSG1, CSF2, LRRK2, DCDC2, SPINK13, GCA, PON3, PDE3A, CYP2S1, P2RX5, LPCAT2, KLRG1, SMIM43, COL3A1, CEP55, THBS1, HCK, CLSPN, CFP, ITGA8, PID1, SOD3, SCIMP, PACSIN1, NEXN, SLC6A13, PDPN, AKR1C3, SLC22A2, GPM6A, CLEC9A, SOX7, SCGN, CLEC5A, HSPG2, BMP4, BHMT2, HLA-DQA2, SDC3, HOPX, PLAC9, NLRP3, LCN6, ACSM2A, BST1, NPB, TNFSF4, CCL14, C5AR1, UGT2A3, IDO1, UPK3A, C1QA, DERL3, BBOX1, ABCA8, GAPT, SLAMF7, EPYC, SLCO4C1, S100A12, CYGB, DCN, TMEM119, HNF1B, AGXT2, HSH2D, SAMSN1, SGCD, SLC7A7, HEY1, ADGRG3, GZMA, PBK, MYL9, DEPDC1B, FFAR3, IRF8, NOX4, CD19, FAM107A, TNC, GZMM, ADAP2, ANLN, PLN, EFHD1, WFDC2, EDNRA, MYCT1, DNAAF1, XBP1, DLL4, ADAM28, ATP1A2, PTGER2, HS3ST1, AURKB, LILRA2, MTMR11, GATA2, CRHBP, KIR2DL3, HPN, TNFRSF13C, MOCS1, MGP, RAB17, ADH1B, C19orf38, BCO2, CCL17, HDAC9, NHERF2, SCARA3, DIPK2B, FFAR2, RTKN2, FGF7, C7, KIR2DL1, PLK1, ADAMTSL1, STAP1, HYAL2, SOX18, CD248, RAMP3, PCDH9, TSPAN1, CCNA2, LIF
Column: ADVS-12-e14600-s002.xlsx-Major_clusters-Unnamed_1

Genes (840): KIF15, ZNF385D, INMT, ASF1B, CENPF, DCLK1, AFAP1L2, LIF, CLEC4C, SEMA3F, PLVAP, COL14A1, KIF4A, HTRA3, PLAC9, LAIR2, PKHD1L1, DGKI, KIF18B, LAPTM4B, MSLN, FMO3, CEACAM1, FLT4, EGFL6, CRB3, CXCL3, NEXN, LTBP2, HS3ST2, FCER1G, CXCL1, CACNA2D3, SERPINE2, FUT7, MELK, PKD2L1, CADM1, AREG, KIF14, GUCY1A2, DDR2, TIFAB, CDCA2, FAM111B, COL5A1, PRSS8, NCKAP5, HSD11B1, PALLD, CDCA8, SUGCT, CLRN3, TNFSF18, PVALB, CRLF2, PARM1, WFDC1, KRT17, FFAR3, SIGLEC6, IFIT3, ITGA6, ADAMTSL1, PPP1R17, RASIP1, CSPG4, RGS13, SMIM5, NR2F1, UGT2A3, TCEA3, IP6K3, GZMB, EDN2, CCL7, FXYD1, ABCA8, PBX1, RRM2, JAM2, LAMC1, SLCO5A1, NTRK2, ME1, SVEP1, SLC16A12, FXYD6, MX2, DEPDC1B, SYT1, SPINK2, FES, PTPRB, SCGN, GALNT15, CLNK, NPB, PKMYT1, EFHD1, SKA1, CCR8, KLRD1, TNFSF15, CCL15, CDH1, ARHGAP6, RTKN2, ABCA6, CSF2, ABCC9, CASKIN2, HEY1, HAS2, MUSTN1, SDC4, SPON1, TNFRSF11B, BEX3, CARD10, KRT81, ALPK2, EGFLAM, COL19A1, NTRK3, DTL, KCNK1, PRUNE2, NCAM1, CAV1, SH2D1B, SYK, TNIP3, SLC40A1, CCL17, IGF1, CRACR2B, TNF, HAS1, ANKRD55, DNAAF1, NDN, PLPP2, DCDC2, MEOX1, FCRLA, ADH1B, DLL1, ICAM4, MX1, LRG1, DEPDC1, ZEB2, CTLA4, NOSTRIN, ITGA7, PPP1R14A, COL3A1, MND1, ATP1B2, KCNK17, SNAI2, NRG1, KLRF1, MMP11, LAMB2, LAMB3, LHX6, LYPD2, COL13A1, RPS6KA2, NFASC, ADAMTS2, VEGFA, COL5A3, TFCP2L1, TSPAN15, TGM2, MYRIP, HSPG2, UBE2C, FHL5, INHBA, PLA2G2D, NLRP3, IL7R, FGR, LMCD1, LRRC26, MTSS1, CLEC3B, TYMS, GFPT2, SUSD2, TNFRSF18, CD1B, PSRC1, GZMH, FAM177B, CENPA, SLC47A1, SLC25A23, SEMA3C, GZMK, FMO1, MECOM, SPC25, GPR82, IL6R, ELN, TPBG, EDNRA, PI16, ITGAM, APOBEC3B, NUSAP1, CRYBG3, VCL, CCL20, H3C8, PNOC, PKIG, SRPX2, IL1R2, MLPH, KCNJ8, SEMA5B, TMEM255B, RBPMS2, CTSG, CLEC14A, TPX2, ITGA8, CXCL13, S100A13, CCR7, PLAC8, CTSH, HOXA9, TP53I3, TIMD4, BICC1, TMTC1, KIR3DL2, FAM3B, HCAR2, EHD2, SPX, NSG1, CHRM3, LHFPL6, SLC38A11, PODN, LZTS1, LOXL1, KNL1, CPXM1, CEP55, PNCK, BATF, SHD, PTP4A3, PBK, SEMA4A, CDH11, FOSL1, OAS3, CFP, H2AC14, PLOD1, VEPH1, GPRC5B, GPC3, DAAM2, TPPP3, KIF20A, ACTN2, PTHLH, NFE2, TNNT1, PLEK, IL1B, IRAK3, SYT13, HJURP, PCDH17, HEYL, AKR1C3, TINAG, H3C3, SFRP4, CHRNA6, BLK, MAP1B, FCER2, LPL, FAM107A, MT1M, HDC, SDC1, PPP2R3A, USP2, PADI2, LARP6, TNFSF13B, POU3F3, PLK1, IFIT1, XCL1, SRPX, TNFRSF4, SCNN1B, ISG15, PTGDS, MCM10, NEIL3, CDCA3, TLL1, LAYN, CDK1, XCR1, KRT7, CSRP2, BCL6B, SHROOM4, LILRB1, ZNF683, CDC45, ACTG2, SAA2, FGD5, CLIC3, TIE1, SH3BGRL2, UHRF1, PASK, RHOJ, LAG3, SLC22A2, KLRC3, GPIHBP1, CCL23, MAP1LC3A, HSPB6, TMEM92, HCAR3, CDO1, MAST4, FZD4, HPGD, DOK5, ATP6V0D2, CLEC7A, FAM13C, FBLN1, SLC7A2, CD4, YAP1, CDCA7, DCSTAMP, S1PR5, LCN6, PLAT, CYGB, GULP1, IL1A, PDE2A, FCGR3B, CAPG, DPEP1, ITGBL1, PTPN13, SLIT3, PIEZO2, ACTN1, AURKB, MMP19, CCR10, CCN3, TPD52L1, ID4, PROCR, SELE, LUM, CASQ2, SLC7A11, MYO1E, DNAJC5B, EBI3, WT1, CX3CR1, THSD4, SLC16A10, MAL, TMT1B, AOX1, AQP3, DEGS2, TTK, RETN, CFH, PTGDR, NEFM, TNXB, EMCN, NMU, RAB17, ICAM2, NPW, CES1, FBLN7, TRIP13, CCR4, HIGD1B, EDNRB, GJA1, ICOS, ANXA13, TIMP4, IL4I1, LIMCH1, PPP1R3C, TMEM98, TMEM100, RHOBTB3, ASGR2, CADM3, CXXC5, CD40LG, CCL8, CLECL1, RBMS3, DPP4, NTM, SPC24, ZBED2, JUP, HRH2, ADAMTS1, PDLIM4, FOXP3, SOST, DCHS1, EGR4, BTNL9, COL6A2, PRR16, ABCG2, THBS2, LAMC2, MFAP2, TBC1D8, CCL22, TNFRSF6B, CDCA5, MOCS1, PDCD1, SELL, IRF8, RAMP1, F3, MYBL2, CDC42EP1, S100B, RASL11A, HOXA10, SUCNR1, PRKG1, LAMC3, DLGAP5, IGLON5, TEAD2, HSPA12B, CD27, SOX4, LAMP3, CDT1, CD180, NEURL1B, GATA2, ITGAX, CDC20, PCK1, KIR2DL3, LOC102723407, P2RX1, RSPO3, HSH2D, PRRX1, GFRA1, GNLY, HOXD8, CRHBP, EGR1, SCNN1A, SPON2, PDGFRL, AKAP19, NPPC, RERGL, CLDN11, TCTN1, KIR2DL1, ANXA3, PROK2, HNF4A, AOC3, PRF1, GNB4, PRR15L, ADGRA2, SEMA5A, C1QTNF1, PLS3, FGFR4, THY1, KCNE1, IGFBP7, AK5, CLMN, XCL2, CTTN, GNG4, IL18, DIAPH3, MYCT1, CD36, GOLT1A, HRC, IL17RB, HBB, LRP2, PAMR1, RHEX, FOXM1, PIGR, TROAP, SEMA3G, MYOM2, SMOC2, BCL2L14, TOM1L1, ANGPT1, TGFA, ESCO2, EDIL3, ACE, PDGFD, FST, TRIB1, COL5A2, KCNA5, CX3CL1, CEACAM4, PTGIR, RORC, HERC5, ITGA1, KIR3DL1, PROS1, OAS1, CDC25C, ENHO, LAMP5, CD1A, DDR1, SLAMF1, IL34, METRN, CXCR5, SGO1, CETP, DLL4, GTSE1, LDB3, PPARG, DSP, ANGPTL2, KLRC1, KCNAB1, F2RL3, CXCL2, CD160, HMMR, CD200, PDLIM3, FCGR3A, CXCL10, TCHH, ANLN, KLRC2, SPTSSB, CTSL, H3C2, HACD1, NPNT, FAM162B, ETV5, ARHGEF15, SEMA3B, PLXNA2, SCIMP, CPNE5, PTX3, CD163L1, CIT, SCGB3A1, BCO2, LDB2, TM4SF19, GABRD, IFIT2, KIR2DL4, KRT1, SLAMF9, GJA4, LAD1, CCDC3, LYN, FNBP1L, TNFRSF9, SLIT2, ITGB8, TYROBP, RSAD2, SDC2, PTGDR2, GPM6A, TSPAN6, VCAM1, BAALC, TOP2A, SHCBP1, BCL6, CD207, TCIM, TK1, GPRC5A, MATN2, NTN4, KCNN3, IL21, APOC2, ADGRG3, CA2, COL21A1, IFI6, APOL4, SAA1, LILRA4, BDKRB2, PLXDC1, PTCRA, ASPN, TSPAN1, DLC1, TNFRSF13B, BIRC5, LMO2, SBSPON, CLSTN2, C7, S1PR3, GNA15, CDKN1A, GPR4, KIF23, EPSTI1, ITLN1, CCNB1, ZCCHC12, FCRL2, ASPM, TSPAN18, HLA-DOA, CCL18, PCP4, CCR6, APOD, SLCO4C1, MS4A4E, DMKN, GDA, COLEC11, CD300LF, MFAP5, ADAM12, BMX, CD80, KIF2C, HPGDS, PAWR, P2RY6, CYTL1, GINS2, KANK2, SLCO2A1, FGD4, AGTR1, CCL24, IL2RA, SMIM43, KRT86, POLQ, TBX3, EGR3, PDGFRB, CRTAC1, GLUL, EXOC3L2, CCNB2, TNFSF4, TKTL1, ADTRP, GJB2, FXYD2, DYSF, C11orf96, LYVE1, PRSS23, RBP4, CD177, IL2, FIBIN, FABP4, IL1R1, TRH, OSGIN1, QPRT, CTHRC1, CRTAM, AGRP, FBLN2, SASH1, COX4I2, SULF1, CLDN1, CDKL2, FCRL1, FCN2, HHLA2, DHRS9, TANC1, EPHX2, LAT2, CMKLR1, LRRN3, F10, SIGLEC9, ANK3, FCAR, CPA3, PCDH9, FHL1, OR51E1, IQGAP3, PIMREG, GGT5, ENTPD1, CTTNBP2, APBB2, ECM2, MMP9, ALDH1A2, SLC4A10, MMP28, BLNK, CCL19, CDKN3, TBX2, ANKRD28, RAPGEF5, ADGRE3, HMOX1, EREG, RGL1, IGFBP2, F5, CLEC18B, CLEC4F, EHF, FGFBP2, MACC1, TMSB15A, DRC11, ELF3, PDGFA, PYCR1, SELP, GPR183, PTN, FGF1, PRAP1, PRSS57, DPYSL3, KIFC1, RASL12, CCNA2, LMO7, S100A14, ADAMTS9, CLIP3, NR5A2, MYC, CD9, LEF1, CD209, SKA3, NRARP, MKI67, KDR, FMOD, BMP4, LTBP1, RBFOX2, PDE3A, COL23A1, FLRT2, PON3, KCNJ2, RCAN2, EMP1, NCAPG, PEG10, VDR, RAD51, CPXM2, PTPRG, ZNF503, NECTIN2, CD300A, KIT, PCLAF, IFI44L, P2RY14, L1CAM, SIGLEC7, ZWINT, CERCAM, ADGRG6
Column: ADVS-12-e14600-s002.xlsx-T_NK_cells-Unnamed_1

Genes (839): FAM111B, NOVA1, USH1C, DBN1, CCN3, PDGFA, THBS1, NCF1, FAT1, IL4I1, BEX2, RASIP1, CTSG, CDCA8, KRT1, ABCC9, LAP3, RAB30, PRSS8, SKA3, PIR, AOC1, CD79B, SLC22A2, PRR15L, TIMD4, EGFLAM, MZB1, IFIT3, SPIB, NID1, NFIB, REG1A, ELN, PTP4A3, PALMD, FLT4, NPNT, TUBB2B, KIR3DL1, KCNE4, PCDH18, BDKRB2, FIBIN, MEOX1, TPX2, FLRT3, CEP55, ADGRE3, GGT5, F10, PTGDR2, F5, STAT1, LAMC2, TNFRSF17, PHLDB1, THSD4, H3C8, PLXDC1, UGT2B7, CD200, C1orf21, ATP1A2, IGFBP1, INHBB, FBXO17, TOP2A, CD177, NGFR, PRODH2, IL2RA, DLC1, EMX2, MRGPRF, NRCAM, SLC38A11, CHAC1, AKR1C3, OLFML3, DTL, MYEOV, EDN1, SEMA3G, TTK, GTSE1, TIMP4, HTRA3, FBP1, IRX3, RBP7, WDFY4, TMTC1, SOX17, KRTCAP3, CARD10, SMIM43, SOCS2, NEFM, COL6A1, PHLDA3, TRH, PLA2G2D, GFRA2, AGRP, CCDC198, TMEM100, FMO2, NRN1, KIF15, GUCY1A2, CPXM1, IFITM2, CCL4, PTGER3, BLK, PODN, CXCL3, TMEM54, RCAN2, AQP9, KCNAB1, H2AC13, RRM2, RETN, IGF2, LRRC26, PPP1R1A, PCP4, LIFR, IGF1, KCNJ16, TUBB3, MKI67, LYPD2, SPTSSB, PPM1N, CDH23, DYSF, HSPB6, AURKB, PTHLH, FTCD, EPB41L1, PTH1R, KIF18B, CCL21, HMMR, COLEC11, ABCG2, KCNK17, GCHFR, SELENOP, PTGES, CENPA, JCHAIN, PLA2G7, CLEC18B, PADI4, DHCR24, CRLF2, SEMA5B, HNF1B, RBP4, CD22, CSPG4, TRIM54, FABP3, AZGP1, ATF5, COL12A1, SPRY4, SLCO4C1, BMX, FFAR3, LTBP1, CDH1, SNAI1, COL8A1, PCK1, XCR1, CD207, PLAC9, ALDH1A2, COL19A1, FOXM1, KRT19, NPR3, MAD2L1, S100A8, PIEZO2, CPNE5, LOC102723407, CCK, PREX2, NRARP, NES, MNS1, ZBTB32, RHOJ, GZMB, PTGIS, GAS1, MIOX, SPP1, SRPX2, MOCS1, PROK2, FCRL1, CLSTN2, SELL, ZNF80, CALB2, CHST3, ADGRA2, CD163L1, FBLIM1, SOX7, CTTN, KIF14, SERPINI1, FCN3, MFAP5, DOCK9, TEK, ADAM12, COL5A3, DEPDC1B, SDC4, BIRC3, CD1B, PLD4, TLR10, GALNT18, PMCH, EFNB2, APOL4, PLS3, HAS2, H3C3, LILRA5, BAALC, SPINK2, KRT7, ACMSD, RAMP3, OR51E1, EREG, DIAPH3, SELP, ADAMTS9, GFRA1, PSAT1, HAMP, MARCO, ITLN1, FERMT2, P2RY14, LMOD1, TSPAN18, APOD, POSTN, HEY1, AR, PKMYT1, CETP, HES4, CLDN5, SPC25, TACSTD2, SNAI2, VEGFC, AREG, MTSS1, HDC, MCM10, FCGR3B, CCNB1, TSPAN6, VCAN, IL20RB, CFB, BICC1, ASGR2, TNFRSF11B, ACY3, EMP3, MRC1, FAM162B, P2RX1, NTRK3, NTN4, CD209, MAF, LUM, MDK, ECM2, SLC39A8, COL1A2, CHRNA6, TMSB15A, ADAMTSL1, DNASE1L3, DNAAF1, IFITM1, KIR2DL1, CDKN1C, UHRF1, MELK, CTSL, ENTPD2, HJURP, MND1, NDRG2, CDCA5, GBP5, CCL22, LDB3, SLIT3, PPP1R14A, TMEM150C, RASSF6, DLL1, KLHL23, CRABP2, TINAG, EFHD1, FLT3, CNN1, SKA1, POU2AF1, GUCY1B1, KIT, SEMA3F, CLEC14A, LIF, EGLN3, ANKRD55, C3, PCDH17, RBMS3, VAT1, INMT, MAGI1, CSF2, C1QL1, KIF20A, EMP1, CXCL11, MLPH, ACP5, SPAAR, APOC1, NFASC, MALL, FOLR1, TMEM139, KANK3, GPM6B, NUSAP1, MAL2, PTGDS, FBLN2, CCR6, SLC39A14, ARHGAP29, ZNF385D, CD38, SACK1D, MCEMP1, KCNJ15, SOX18, ASPM, ANXA3, TSKU, BIRC5, PARVA, GBP4, CDA, AMN, KNL1, CASKIN2, GPR171, CDHR5, TCF7L2, LGMN, LAD1, DAAM2, SUGCT, SVEP1, VEGFA, ISLR, DLGAP5, CD36, RAMP1, LGI4, TMEM119, HSPA12B, KIF23, UGT2A3, GPR84, HECW2, CRHBP, FCRL5, FMOD, PLCXD3, MFAP2, WWC1, MFAP4, FLNC, TBX2, FGF1, A4GALT, MUC1, STEAP4, FABP5, SLC17A3, IGSF21, AFAP1L1, TM4SF19, GABRD, SGO1, CD1C, NFE2, LILRA4, GPRC5A, PCSK1N, CCL7, ESCO2, PPARG, CLIC3, SCGN, CA4, CDCA3, RBP1, STAB1, EDNRA, SFRP2, AIF1L, NUPR1, IFI27, SCIN, PEG10, KIF4A, CXCL10, PLK1, DMKN, S100B, F13A1, PKD2L1, AGXT2, COL1A1, ZNF366, NR5A2, MTMR11, HACD1, NEK2, ADAMDEC1, WT1, SPRY1, SLC44A3, CFP, VASN, RORC, GBP1, KRT81, CDCA2, STAP1, AHNAK2, TK1, NRGN, DCLK1, RARRES1, SAA2, SCARA3, MMP7, RBFOX2, CHRM3, CA9, COL27A1, PLPP2, HLA-DOB, ADGRF5, IL2, ANGPTL2, RAD51, CD1E, VNN1, AOC3, TNFSF4, GULP1, H2AC14, PROX1, ICAM4, KRT17, AK5, CREB3L1, FOXC1, PDE3A, CNKSR3, CD1A, ACAN, GPAT2, NID2, CLEC3B, TCF21, TSPAN7, CXCL12, H3C2, CADM3, CDC25C, ADAMTS4, COL5A1, NUF2, TPSD1, ALPK2, OLR1, PROCR, DEFB1, NPTX2, YAP1, MSRB3, SLC5A12, RAB17, NGF, CLNK, FCAR, CST6, IFIT2, SUCNR1, SMOC2, ANKS1B, PDGFRL, TEAD2, PIMREG, NRIP2, IL13RA2, HAS1, CCL3L1, S100A12, SGCE, TRIP13, FRMD3, ANKRD22, S1PR3, SYNPO, BEX5, CXCL6, AFF3, GPD1, CCL19, CENPF, IL1RN, PPL, FABP4, CD80, HEYL, PARM1, S100A9, PACSIN1, CCNA2, CCL8, HBB, DPP4, PAMR1, CES1, POU3F3, KCNN3, NAV2, OTOA, SLC51B, SCGB3A1, LYVE1, BEX1, IL34, EVA1A, SLC4A4, TMEM47, ANLN, SERPINB2, FHL5, RAB42, ERRFI1, MGP, ICAM2, METRN, BCL2L14, PCDH9, NPR1, LILRA1, ADAMTS2, RBPMS2, SLCO5A1, COL14A1, PDGFRA, MATN2, ITGBL1, MMP9, LAMP3, FAM110A, CYP27A1, TLL1, CDK1, PDE1A, KCNJ8, CST7, ALDH1A3, LYPD1, NR2F2, CCDC74A, EPCIP, TMEM98, BUB1, FOLR2, DEGS2, HAPLN3, TIFAB, RSAD2, STC1, HIGD1B, CKAP2L, GNG12, FPR2, CX3CL1, ENHO, PBK, DOCK6, KIFC1, GPC6, LPL, CYP2J2, TNS1, HRH2, ADH1B, CCDC3, CDC6, PNOC, LAYN, CCL18, CHI3L1, ZWINT, TTC39A, CXCL9, CCNB2, UBE2C, SYT13, FSCN1, CXCR3, CDKN3, TM4SF18, MYO6, DGKI, IGFBP2, SHROOM4, SPOCK1, IL17RB, IP6K3, FST, TPPP3, NDC80, VCAM1, CASQ2, SEMA6A, C12orf75, C1QTNF1, ANGPT1, GJA1, SPON1, CDH6, SULT1C2, ECE1, SPC24, CBR3, CDC45, RGS13, CLEC4F, PTCRA, LTBP2, IQGAP3, SLC18A2, DCSTAMP, EHF, ITGA2, CLEC9A, MGST1, CA8, TIMP3, CKAP4, NCAPH, SLC2A6, MMRN1, CCR7, PLTP, FCER1A, CPXM2, LHX6, IDO1, ANXA13, THBS2, LY6H, SLC12A5, ARHGEF17, HSD11B1, MYO1B, CLDN11, TNFAIP6, S100P, LURAP1L, KIF2C, MMP19, RNF128, MAP1A, ADAMTS5, CCL17, DEPDC1, PRKAA2, H3C7, CDT1, HP, VEPH1, SCT, MYBL2, TPM2, GPBAR1, EBF1, CYYR1, MID1, HGD, MMP28, DSG2, COL13A1, CD248, LRRC17, PCLAF, PHYHIPL, CENPM, SGCD, GLYAT, MXRA5, KDR, PPP1R17, TSPAN13, EMP2, GNG4, FOXS1, RERGL, GPNMB, TINAGL1, SLAMF7, HHLA2, CDC20, RAI14, IGFBP6, SLC3A1, CXCL2, WFDC1, FAM107A, QPCT, DSP, KIF11, COX4I2, ABI3BP, CCL3, CDKL2, SIGLEC6, ITGA7, PRRX1, DPEP1, TPSB2, CTSK, FMO1, RARB, IFIT1, ATP6V0D2, SCD, FN1, AGTR1, LILRB2, IL33, NRG1, CHIT1, SLIT2, PAWR, CLTRN, IL1A, CLEC10A, FCN1, GJB2, EPYC, ABCA8, LILRB5, TFPI2, FBN1, ERG, CLDN10, ID4, CPA3, GDF15, FFAR2, PRSS57, CBLN4, ACE, CLEC4C, SLC2A2, RNASE1, BCAM, FCN2, UBD, PTX3, SERPING1, PHGDH, SLC40A1, C7, SCNN1B, FAM13C, HRC, LCN6, GALNT15, LAMP5, ALDOB, TPSAB1, DNAH17, DCN, CLRN3, NTRK2, NR1H3, OAF, KCNA5, FAM3B, HOXC10, IGLON5, BCL6B, GLDN, LIMCH1, DRC11, SHD, TYMS, RIPK4, SH2D1B
Column: ADVS-12-e14600-s002.xlsx-Myeloid_Cells-Unnamed_1

Genes (518): PTPRB, TIFAB, SDS, FSTL1, CD300LF, ESAM, CHIT1, OLFM1, RERGL, HPGDS, NCAM1, PCDH18, SHCBP1, FCN2, TIE1, HIGD1B, CD22, JCAD, PLN, TPX2, BIRC5, NAPSA, TRH, TNFRSF11B, FAM167B, EPHX1, CAPS, SCGB3A1, AOC1, GPC6, PRSS57, CCN4, CXCL14, SLC1A3, CCL8, ADGRE2, MND1, NCOR2, ECSCR, LRRC32, KDR, KLHL6, S1PR5, IL1RN, KIF14, GALNT15, ADGRL4, LILRA4, DIAPH3, SPC24, SUSD2, HAPLN3, S1PR1, FAM107A, COL13A1, FN1, DLGAP5, SCIN, ELN, DHRS9, KRT81, LAMC2, ADGRG3, P2RY6, DNASE1L3, TEK, CCL21, IL6, SLAMF9, COL1A1, CDH23, GTSE1, CBLN4, OR51E1, CD34, DCN, PRR15L, KCNE4, NPPC, KIF18B, FBLN2, CDO1, PLA2G7, CTSG, CDC25C, PKD2L1, CD248, SPTSSB, AK5, CXCR3, H3C7, CSPG4, ERG, HSPA12B, SULT1C2, KRT7, PRC1, FCN3, CCL14, TFF3, MSR1, ECM1, CST6, ASF1B, MLPH, ADAMTS2, ARHGAP11A, NGF, COL5A1, SCT, EBI3, ARHGEF15, UBE2T, KIR3DL1, BMP4, KCNA5, KIFC1, PKMYT1, CDCA8, CPXM2, H2BC9, FCRL5, PCDH17, PIF1, KIF23, CDKN3, CDC42EP2, HSPA2, CLEC3B, NMU, HAVCR2, FXYD1, PDE3A, SKA3, GINS2, CD300C, RCAN2, SYT1, NAV1, ZNF503, FPR2, ARC, CENPA, SYNPO2, PPP1R1A, KNL1, RAMP1, NR2F1, PLCXD3, DEPDC1, CDK1, PIMREG, CHRNA6, ASPM, CD1D, KCNJ15, SLC5A12, FOXS1, LMOD1, HMMR, CRABP2, RAMP3, HBB, DEPDC1B, RRM2, COL19A1, STAP1, KRT1, NPW, MYBL2, CCL15, PBK, EREG, CENPM, FGFBP2, CPXM1, COX7A1, PNCK, NOTCH3, CXCL6, SOX17, EGR3, NEIL3, PHACTR2, CES2, FABP4, RAD51, ANO1, IGFBP2, CLDN10, GAS1, GLYAT, SMIM24, DNAAF1, DCBLD2, CKAP2L, POU2AF1, FGD5, FBLN1, KLK1, CD207, LAD1, CLEC4C, EPYC, FCER1A, ANLN, COL1A2, GPBAR1, DLL1, SRPX, SPAAR, CCNB1, CDC20, DLL4, MECOM, L1CAM, PPP1R17, SLC3A1, TSPAN1, FRZB, PDE1A, ATOH8, SLC16A10, GNA15, DTL, PTGS2, CD163L1, VEGFC, LYVE1, ESCO2, LYPD2, GPR4, GATA2, LUM, PRRX1, CLDN2, SMIM43, MYRIP, CCN3, PDE2A, NUF2, PON3, CIBAR2, TOP2A, FCER2, GPC3, SPINK1, PLAU, APOD, PTHLH, CCDC80, ANXA3, IL33, ITLN1, HPGD, OSM, PADI2, BUB1B, PALD1, PTCRA, H3C2, LYPD1, NFE2, ADCY4, CEP55, NEK2, MFAP2, SLC15A3, MS4A4A, CDCA5, GAL3ST4, GLDN, C5AR2, IGLON5, IFIT2, PLK1, FMO3, CLEC4F, CDH5, SEMA3G, CD1E, KIR2DL1, MSLN, GPR183, NID2, GPRC5A, CCK, MAP3K8, TACSTD2, LCN2, TLR5, C1orf162, ECM2, DIPK2B, ENHO, SLCO2A1, TNFSF18, FST, SLPI, AZGP1, INMT, PCDH12, SPC25, PBX1, PACSIN1, ARL4D, RBP4, CLDN5, EMP1, BBOX1, PTGER2, CD300A, PCP4, CLEC9A, MFAP4, CD300E, MEST, FGF1, TMEM88, ADGRE3, LRRC26, THBS2, LURAP1L, TAGLN, BAALC, DMXL2, EDNRB, SPARCL1, MYCT1, AURKB, RHOBTB3, KIR2DL4, SKA1, LRG1, CPA3, SOST, CENPU, CSF2, HAS1, SFRP2, CDH13, TNFRSF13C, GGT5, HAMP, CHAC1, PLAC9, HTRA3, PDGFRA, SHD, ADAMTS5, CLEC14A, GPR84, SOD3, DNAH17, TLR2, KIF11, CRHBP, FHL5, GPIHBP1, HEYL, AQP1, H2BC14, H3C8, CYP1B1, PASK, ADGRF5, GPAT2, SCG5, FAM43A, IL3RA, LIME1, CASQ2, FOLR2, EHF, IFNG, ROBO4, ACKR3, RBPMS2, SEMA3C, PRR16, KCNK17, CREB3L1, MEDAG, MKI67, GEM, MRGPRF, DGKI, CSTA, CENPF, SFRP4, SUCNR1, CXCL3, AGXT2, TNFSF15, KLRC3, CYYR1, CD80, MMP7, UBE2C, SERPINB2, MX2, HAS2, SGO1, BMP2K, OSGIN1, CD177, CLSPN, CNN1, TMEM100, APLNR, COL21A1, BDKRB2, HECW2, CD1B, FCAR, TROAP, FFAR2, HSD11B1, RASD1, CDC6, TM4SF19, BCAM, ISLR, ITM2C, ITGA7, NPNT, NRGN, PALMD, HCAR2, CD209, PTGIS, PHF19, CCNB2, IL17RB, EDIL3, XCR1, IGF2, PPP1R14A, CLTRN, MMRN1, MYH11, HP, ZNF366, CYP2S1, POLQ, KIF4A, PTTG1, ICAM2, KIF20A, SLIT3, EFHD1, CD1A, ZBED2, CLRN3, APOBEC3B, FOXM1, CPVL, BCL6, RSPO3, PLA2G2D, DPEP1, UHRF1, IQGAP3, HRC, GJC1, JSRP1, TCF21, HDC, NRN1, FAM3B, RHOJ, KRT17, TESC, LHX6, ANGPT1, EXOC3L2, CYP27A1, NR5A2, FAM162B, PNOC, TSPAN7, MS4A4E, SCARA3, CDCA3, PLEK2, SLC14A1, PRAP1, TLL1, CPE, ADORA3, HGF, OTOA, SERPINI1, GZMH, BIRC7, AGRP, CENPE, TKTL1, STXBP6, NCAPG, REG1A, GJA1, SACK1D, NLRP3, HBA2, ASPN, RGS5, NGFR, HBA1, PCLAF, ADAMTSL1, SELE, SIGLEC6, BCL2L14, GPR15, CD19, KIR2DL3, VWF
Column: ADVS-12-e14600-s002.xlsx-Tumor_Cells-Unnamed_1

Genes (686): ACP5, FCGR2B, RNF13, SKA1, CTSA, NCR3, CPA3, PEA15, HLA-DOB, DCSTAMP, SPIB, NME8, SLAMF1, FCER1G, LAT, BCL7A, VILL, APOC1, CXCL11, ICOS, ZNF165, CHST15, KLF4, LYZ, FGR, PASK, CCL4, CD8B, CD1A, APOL6, CXCL10, KYNU, BHLHE41, MSR1, CLIC2, HCK, CEMP1, MROH7, PSG2, FCMR, PBXIP1, MEF2A, MS4A2, MEFV, SLCO2B1, BTNL8, HMOX1, P2RY14, CD244, VPREB3, ZNF286A, CCL17, HCST, SEPTIN5, PADI4, CD80, IL7R, GSTT1, SELENOP, LMNA, NMBR, GCHFR, FCN1, LIPA, FPR1, NKG7, NCOR2, TNFAIP6, ABCB9, EPN2, TMEM156, MS4A1, CDHR1, LILRB4, PGLYRP1, FAM124B, IL33R, CXCL13, RASA3, TRPM4, APOE, CD27, PIK3IP1, ATP6AP1, SGK1, CD96, IL1A, CD40LG, CD209, CEACAM3, ASGR2, ADA2, KLF2, TEP1, TIMP1, TRAT1, AMPD1, FRMD8, GPR18, ADAM28, BRAF, PDE6C, CXCR2, NR4A3, EPB41, TYR, NCF2, GZMK, CCL1, HHEX, SH2D1A, SIRPG, BFSP1, CLEC2D, CCL22, TYMP, CCL3, CCL5, ADGRG3, GRAP2, ZFP36L2, DUSP2, TSPAN4, GPR65, RENBP, CEACAM8, FCGR3B, ZNF222, FOXP3, SMPDL3B, BRSK2, CD1B, SIGLEC1, UPK3A, BEND5, FASLG, REN, CYBB, TREML2, FLVCR2, SLC12A8, CREB5, EPHA1, P2RX5, MAP9, KCTD12, RALGPS2, IL26, INKA2, ICA1, BANK1, C3, CCL14, BMP2K, SLC1A3, MMP9, LIMS1, PLEKHF1, LIME1, SP140, RHOB, FCRL2, LGALS3, PLCH2, ARHGAP18, MFSD1, LAG3, APOBEC3A, TLR2, NCF1, CCR10, CD1C, BACH2, NFE2, KIR2DL1, TNFRSF4, RNASE2, HLA-DQA1, MGAM, MAN2B1, SLC2A6, MAST1, CSF1R, CCL7, ENG, ADGRE1, MS4A3, TNFRSF10C, KLRB1, FCER1A, ITGAM, C1orf54, CFD, TGM5, GIMAP4, CTSH, SLC7A7, AQP9, P2RY10, IL12B, ATOX1, NTRK1, C1QA, FZD2, FCGRT, MSC, PPBP, COLQ, SPG21, GPR19, MICAL3, DACH1, SERPINA1, CD86, RIPOR2, COL8A2, FES, CD3G, CSF1, GSN, MAFB, PLAUR, IFNGR1, CPVL, TNIP3, GYPE, CXCL5, BLK, IL3, IL4, CCL19, CDH12, LY86, FBXL8, FOSB, PVRIG, BST1, AP1S2, P2RY13, CCR7, PTTG1IP, RNF130, GAL3ST4, IFI30, IDO1, SLC16A3, FN1, GPR183, SIT1, FABP5, MBL2, MARCKS, CXCL9, RASGRP2, SCN9A, EIF4EBP1, MZB1, HIC1, ADAMTS3, CDK6, AIM2, EFNA5, GIPR, PLBD1, CD8A, TNFSF13, CD38, TNFRSF13B, CD72, CAMP, EGR2, KLRD1, HNMT, PDCD1, TOP6BL, SSX1, CLEC7A, HDC, TSHR, SPOCK2, IL21, GZMA, TXK, AP1B1, CRYBB1, HRH1, S100A8, CMKLR2, ARHGAP22, FRK, MMP12, CD302, IL5, CST3, CR2, C5AR1, IRAG2, STAP1, CTSZ, COMT, IRF8, RYR1, CD28, LRP1, PTGIR, MAN1A1, RPL10L, IFNG, MEP1A, LILRA3, HSBP1, PLEC, UGT2B17, COTL1, GRN, CCND2, CD9, GLUL, CD81, PLD3, CD3E, SNX10, IFI27, IL18RAP, TBX21, SLC11A1, CD79B, LGALS9, IL12RB2, NAALADL1, GRINA, TNFSF14, CPM, CHI3L1, CST7, VNN2, GPR25, NOX3, LST1, PTPRG, RAC1, CD300A, ADGRE3, KLRC4, FPR3, GAA, PILRA, CSF2, PGD, PLIN2, ST3GAL6, MAGEA11, P2RY2, MS4A4A, RADX, ADRB2, CXCL3, MXD1, TRPM6, RAB27B, CXCR1, FBP1, CD151, NUDT16, GNPTG, WNT7A, PLTP, FRMD4A, CD160, NOD2, CCR2, LY9, DENND5B, DEFA4, CXCL16, SPP1, CTSL, PDCD1LG2, IFNA10, UBASH3A, S100A9, CEBPD, MANEA, ANGPT4, CD22, ALOX5, KCNA3, ANKRD55, FAM174B, PLEKHG3, MAP4K1, SLC7A10, MAK, LTB, CFP, TEC, KIR3DL2, GPR171, NTN3, CHI3L2, CASP5, PPT1, IFI44L, SAMSN1, RASSF4, HESX1, CTSW, IL5RA, PAX7, PMCH, SEC31B, CRTAM, BCL2A1, SIK1, CD33, FGL2, RCAN3, MACF1, RUBCNL, TMEM255A, HPGDS, ELANE, CLC, CD4, CCL8, ATP6V1B2, GZMB, IGSF6, SEPTIN8, ETS1, IL18R1, REPS2, TTC38, CDKN1A, APOBEC3G, BARX2, SMPD3, ZEB2, ZBP1, PMP22, SLC31A2, S100A12, TIMD4, EAF2, NUPR1, DAPK2, LILRA2, PDE4DIP, CTLA4, LAT2, PDK1, ACAP1, ZNF442, EBI3, ADGRE2, CRTAP, CCDC102B, PGGHG, KIRREL1, PTPRCAP, C3AR1, FCER2, DNASE2, SOCS1, STXBP6, UGT1A8, BPI, NPAS1, ABCB4, SLAMF8, CD14, PCDHA5, HK3, NLRP3, IL17A, ST8SIA1, SORL1, CHST7, GASK1B, APLP2, HEXB, CD19, CTSG, GZMH, FCGR2A, LILRB2, VSIG4, MARCO, CD37, IL1B, CD5, CXCR6, BIRC3, CD2, CCL18, HAL, PRR5L, S1PR5, TYROBP, DEPDC5, CAPG, CLEC4A, SLCO5A1, TREM2, STEAP4, CD40, PDK4, SERPINF1, PAQR5, GZMM, ZNF135, DHRS11, LEF1, RNASE6, ZBTB32, RIN3, LCP2, ASAH1, PNOC, BCL11B, CXCR5, ALOX15, RASGRP3, CCL23, DPP4, GNLY, DSC1, CD247, SLC12A1, NPIPB15, VNN1, CD1D, AZU1, TRIB2, TREM1, CD1E, TGFBI, CD84, ARRB1, AIF1, GNG7, CD68, TRAF4, C1QB, CCR5, FFAR2, LHCGR, ABI3, HSPA6, FCGR1A, CD79A, TLR8, CSF3R, ZBTB10, SLC15A3, CD163, PKD2L2, CD70, KCNMA1, CA8, ABHD12, IFNGR2, TNFRSF17, PLA1A, KLRG1, PLXDC2, CRISP3, MNDA, RNASE1, CD69, ASGR1, IL2RA, TMEM14C, A2M, IL4R, IL2RB, RRP12, SERPING1, DPEP2, SELL, MAP3K13, ORC1, GPC4, LCK, QPCT, CMA1, CD180, ADAMDEC1, ACHE, TLR7, CREG1, LAMP3, CYP27B1, ITK, RSAD2, IL9, PTGER2, C1orf162, MAP4K2, ST6GALNAC4, RRP9, IL18, LILRA4, FZD3, PRG2, TCF7, CD6, KLRK1, GGT5, RGS1, FCGR3A, IFITM3, CDA, C1QC, GPNMB, H2AC8, KIR2DS4, YWHAH, TCL1A, CCL20, CD3D, PPFIBP1, KLRF1, OLR1, TNFRSF11A, MYB, LAIR1, SKAP1, CD7, MS4A6A, DAB2, SPAG4, KIR2DL4, DGKA, CCL13, SERPINB6, NIPSNAP3B, ZAP70, GPR34, PLA2G7, STAB1, RGS13, DHX58, BLVRB, CLEC10A, PRF1, CYP27A1, LTA, CCR3, CHCHD10, HPSE, TPSAB1, OSM, PTGDR, KCNG2, TBXAS1, SPI1, HTR2B, P2RX1, CCR6, CDC25A, WNT5B, APOL3, ADAP2, FPR2, ETV3, ZNF324, LTA4H, APOC2, GALR1, RHOC, HOXA1, LTC4S, C5AR2, GFI1, ALDH2, MMP25, ATP8B4, NPL, IL7, MS4A7, RAB31, LAIR2, FLT3LG, KLRC3, SERGEF
Column: ADVS-12-e14600-s001.xlsx-CibersortX_for_MARCO_TAM-Unnamed_13

Genes (17): SPP1, EMP3, TIMD4, S100A6, CD81, GPNMB, FTL, MARCO, FBP1, NCF1, TREM2, LGALS9, MSR1, S100A10, CD68, ACP5, NUPR1
Column: ADVS-12-e14600-s001.xlsx-MARCO_TAM_markers-Table_S3-2_Markers_used_to_calculate_the_abundance_of_MARCO_TAMs_using_ssGSVA_method_in_bulk_RNA-seq_data

Paper: PMC12713061
